Paper: PMC10315831
Gene lists read by software from the paper's tables and supplementary files (Rummagene). Names were converted to human gene symbols, whatever the organism studied; row order is not kept.

Column: FEB4-13-1346.pdf-5-Unnamed_0
Genes (8): CALCA, IL10, IL13, IL17A, IL2, IL4, IL6, TNF
